Paper: PMC3758364
Gene lists read by software from the paper's tables and supplementary files (Rummagene). Names were converted to human gene symbols, whatever the organism studied; row order is not kept.

Column: NIHMS498302-supplement-10.xls-Sheet1-Unnamed_2
Caption: physical maps20. Together, these approaches yielded a total of 33 regions that merited scrutiny (**Supplementary Table 1**)
Genes (153): ABCB7, ABCD1, ACSL4, AFF2, AGTR2, AIFM1, ALAS2, AMELX, AMER1, ANOS1, AP1S2, AR, ARHGEF6, ARHGEF9, ARSL, ARX, ATP6V0A2, ATP7A, ATRX, AVPR2, BCOR, BMP15, BRWD3, BTK, C1GALT1C1, CACNA1F, CASK, CCNQ, CDKL5, CHM, CHRDL1, CLCN5, COL4A5, COL4A6, CSF2RA, CUL4B, CYBB, DCX, DIAPH2, DKC1, DLG3, DMD, EBP, EFNB1, EMD, F8, F9, FANCB, FGD1, FHL1, FLNA, FMR1, FOXP3, FRMD7, FTSJ1, GATA1, GDI1, GJB1, GK, GLA, GPC3, GPR143, GRIA3, HCCS, HPRT1, HSD17B10, HUWE1, IDS, IGBP1, IKBKG, IL1RAPL1, IL2RG, IQSEC2, KDM5C, KDM6A, L1CAM, LAMP2, MAGT1, MAMLD1, MAOA, MBTPS2, MECP2, MED12, MID1, MTM1, NAA10, NDP, NHS, NLGN3, NLGN4X, NSDHL, NYX, OCRL, OFD1, OPHN1, OPN1LW, OPN1MW, OTC, PAK3, PCDH19, PDHA1, PGK1, PHEX, PHF6, PHF8, PHKA1, PHKA2, PIGA, PLP1, PORCN, POU3F4, PQBP1, PRPS1, RAB39B, RBM10, RP2, RPGR, RPL10, RPS6KA3, RS1, SH2D1A, SHOX, SHROOM4, SLC16A2, SLC6A8, SLC9A6, SMPX, SMS, SOX3, SRPX2, STS, SYN1, SYP, TAF1, TBX22, TFE3, TIMM8A, TRAPPC2, TSPAN7, UBA1, UBE2A, UBQLN2, UPF3B, WAS, XIAP, XK, ZDHHC15, ZDHHC9, ZIC3, ZNF41, ZNF674, ZNF711, ZNF81

Column: NIHMS498302-supplement-11.xlsx-Sheet1-Supplementary_Table_13_Expression_patterns_between_the_sexes_in_the_heart_and_kidney_of_human_genes_that_follow_Ohno_s_law
Caption: mouse X-linked protein-coding genes are not shared between these two species (Fig. 3a and **Supplementary Tables 2**)
Genes (319): ABCB7, ABCD1, ACE2, ACOT9, ACSL4, AIFM1, AKAP17A, ALG13, AMOT, AP1S2, APEX2, APOO, APOOL, ARAF, ARHGAP4, ARHGAP6, ARHGEF6, ARHGEF9, ARMCX1, ARMCX2, ARMCX3, ARMCX4, ARMCX5, ARMCX6, ASB11, ASB12, ATG4A, ATP6AP1, ATP6AP2, ATRX, AVPR2, BCAP31, BCOR, BCORL1, BEX1, BEX2, BEX3, BEX4, BGN, BRCC3, C1GALT1C1, CCDC22, CD99L2, CDK16, CETN2, CFP, CHM, CHRDL1, CHST7, COL4A6, COX7B, CSTF2, CTPS2, CUL4B, CXorf38, DDX3X, DIAPH2, DIPK2B, DKC1, DLG3, DMD, DNASE1L1, DYNLT3, EBP, EDA, EFHC2, EFNB1, EIF1AX, EIF2S3, ELF4, ELK1, EMD, ENOX2, EOLA1, F8, F8A1, FAM120C, FAM156B, FAM199X, FAM3A, FAM50A, FGD1, FHL1, FLNA, FMR1, FOXO4, FTSJ1, FUNDC1, FUNDC2, G6PD, GAB3, GABRE, GDI1, GEMIN8, GLA, GNL3L, GPC3, GPC4, GPKOW, GPM6B, GPRASP1, GPRASP2, GRIPAP1, GSPT2, HAUS7, HCCS, HCFC1, HDAC6, HDAC8, HEPH, HNRNPH2, HPRT1, HSD17B10, HTATSF1, HUWE1, IDH3G, IDS, IGBP1, IGSF1, IKBKG, IL13RA1, IQSEC2, IRAK1, ITGB1BP2, ITM2A, KDM5C, KDM6A, KLF8, KLHL13, L1CAM, LAGE3, LAMP2, LAS1L, LDOC1, MAGED1, MAGED2, MAGEE1, MAGEH1, MAGT1, MAMLD1, MAOA, MAOB, MAP3K15, MAP7D3, MBTPS2, MECP2, MED12, MED14, MID1, MID1IP1, MMGT1, MORC4, MORF4L2, MOSPD1, MPP1, MSL3, MSN, MTM1, MTMR1, NAA10, NAP1L2, NDUFA1, NDUFB11, NKAP, NKRF, NONO, NSDHL, OCRL, OFD1, OGT, OPHN1, OTUD5, PABIR2, PBDC1, PCSK1N, PDHA1, PDZD11, PDZD4, PGK1, PGRMC1, PHF6, PHF8, PHKA1, PHKA2, PIM2, PIN4, PIR, PJA1, PLP1, PLP2, PLS3, PLXNA3, PLXNB3, PORCN, PPP1R3F, PQBP1, PRAF2, PRDX4, PRICKLE3, PRKX, PRPS1, PRPS2, PRRG1, PSMD10, RAB33A, RAB9A, RAB9B, RAI2, RAP2C, RBBP7, RBM10, RBM3, RBM41, RBMX, RBMX2, RENBP, RGN, RLIM, RNF113A, RPL10, RPL36A, RPL39, RPS4X, RPS6KA3, RRAGB, RTL5, RTL8A, RTL8B, RTL8C, SASH3, SAT1, SEPTIN6, SH3BGRL, SH3KBP1, SHROOM4, SLC10A3, SLC16A2, SLC25A14, SLC25A5, SLC35A2, SLC38A5, SLC6A8, SLC9A6, SMARCA1, SMC1A, SMPX, SMS, SNX12, SPIN2B, SRPK3, SRPX, SRPX2, SSR4, STAG2, STARD8, STEEP1, STS, SUV39H1, SYAP1, SYN1, SYP, TAB3, TAF1, TAF9B, TBC1D25, TBL1X, TCEAL1, TCEAL3, TCEAL8, TCEAL9, TFE3, THOC2, TIMM17B, TIMM8A, TIMP1, TKTL1, TMEM164, TMEM185A, TMEM47, TMLHE, TMSB4X, TRMT2B, TRO, TSC22D3, TSPAN6, TSPAN7, TSPYL2, TSR2, TXLNG, UBA1, UBE2A, UBL4A, UBQLN2, UPF3B, UPRT, USP11, USP27X, USP9X, UTP14A, UXT, VBP1, VEGFD, VMA21, VSIG4, WAS, WDR13, WDR44, WDR45, XIAP, YIPF6, ZC4H2, ZDHHC9, ZFX, ZMAT1, ZMYM3, ZNF275, ZNF41, ZRSR2, ZXDB

Column: NIHMS498302-supplement-11.xlsx-Sheet1-Unnamed_4
Caption: mouse X-linked protein-coding genes are not shared between these two species (Fig. 3a and **Supplementary Tables 2**)
Genes (331): ABCB7, ABCD1, ACE2, ACOT9, ACSL4, AIFM1, AKAP17A, ALG13, AMER1, AMMECR1, AMOT, AP1S2, APEX2, APLN, APOO, APOOL, AR, ARAF, ARHGAP4, ARHGEF6, ARHGEF9, ARMCX1, ARMCX2, ARMCX3, ARMCX5, ARMCX6, ASB9, ATG4A, ATP6AP1, ATP6AP2, ATP7A, ATRX, AVPR2, BCAP31, BCLAF3, BCOR, BCORL1, BEX1, BEX2, BEX3, BEX4, BGN, BRCC3, C1GALT1C1, CASK, CCDC120, CCDC22, CD99L2, CDK16, CETN2, CHRDL1, CHST7, CLCN5, CLDN2, CLTRN, COL4A5, COX7B, CSTF2, CTPS2, CUL4B, CXorf38, CYBB, DDX3X, DIPK2B, DKC1, DLG3, DMD, DNASE1L1, DUSP9, DYNLT3, EBP, EDA, EFNB1, EIF1AX, EIF2S3, ELF4, ELK1, EMD, ENOX2, EOLA1, F8, F8A1, FAM120C, FAM156B, FAM199X, FAM3A, FAM50A, FGD1, FGF13, FHL1, FLNA, FMR1, FOXO4, FTSJ1, FUNDC1, FUNDC2, G6PD, GABRE, GDI1, GEMIN8, GJB1, GK, GLA, GLOD5, GNL3L, GPC3, GPC4, GPKOW, GPM6B, GPR143, GPRASP1, GPRASP2, GPRASP3, GRIPAP1, GSPT2, HAUS7, HCCS, HCFC1, HDAC6, HDAC8, HEPH, HMGB3, HNRNPH2, HPRT1, HS6ST2, HSD17B10, HTATSF1, HUWE1, IDH3G, IDS, IGBP1, IKBKG, IL13RA1, IL13RA2, IQSEC2, IRAK1, ITM2A, JADE3, KDM5C, KDM6A, KLHL13, L1CAM, LAGE3, LAMP2, LAS1L, LDOC1, LONRF3, MAGED1, MAGED2, MAGEH1, MAGIX, MAGT1, MAMLD1, MAOA, MAOB, MAP3K15, MAP7D2, MAP7D3, MBTPS2, MCTS1, MECP2, MED12, MED14, MID1, MID1IP1, MID2, MMGT1, MORC4, MORF4L2, MOSPD1, MPP1, MSL3, MSN, MTMR1, NAA10, NDUFA1, NDUFB11, NHS, NKRF, NONO, NSDHL, OCRL, OGT, OPHN1, OTUD5, PABIR2, PBDC1, PCSK1N, PDHA1, PDK3, PDZD11, PDZD4, PGK1, PGRMC1, PHF8, PHKA1, PHKA2, PIM2, PIN4, PIR, PJA1, PLP2, PLS3, PLXNA3, PNMA3, POLA1, PORCN, PPP1R3F, PQBP1, PRAF2, PRDX4, PRICKLE3, PRKX, PRPS1, PRPS2, PRRG1, PSMD10, RAB9A, RAI2, RAP2C, RBBP7, RBM10, RBM3, RBMX, RBMX2, RENBP, REPS2, RGN, RIBC1, RLIM, RNF113A, RNF128, RPL10, RPL36A, RPL39, RPS4X, RPS6KA3, RRAGB, RTL5, RTL8A, RTL8B, RTL8C, SASH3, SAT1, SATL1, SEPTIN6, SH3BGRL, SH3KBP1, SHROOM2, SHROOM4, SLC10A3, SLC16A2, SLC25A14, SLC25A43, SLC25A5, SLC35A2, SLC38A5, SLC6A8, SLC9A6, SMARCA1, SMC1A, SMS, SNX12, SPIN2B, SRPX, SSR4, STAG2, STARD8, STEEP1, SUV39H1, SYAP1, SYP, SYTL4, TAB3, TAF1, TAF9B, TBC1D25, TBC1D8B, TBL1X, TCEAL1, TCEAL3, TCEAL6, TCEAL8, TCEAL9, TFE3, THOC2, TIMM17B, TIMM8A, TIMP1, TMEM164, TMEM185A, TMEM47, TMLHE, TMSB4X, TRAPPC2, TRMT2B, TRO, TSC22D3, TSPAN6, TSPAN7, TSPYL2, TSR2, TXLNG, UBA1, UBE2A, UBL4A, UBQLN2, UPRT, USP11, USP27X, USP9X, UTP14A, UXT, VBP1, VMA21, VSIG4, WAS, WDR13, WDR45, XIAP, XPNPEP2, YIPF6, ZBTB33, ZC4H2, ZDHHC9, ZMYM3, ZNF182, ZNF185, ZNF275, ZNF41, ZRSR2

Column: NIHMS498302-supplement-3.xls-Sheet1-Unnamed_1
Caption: of human X-ampliconic genes (33/107) and 22% of mouse X-ampliconic genes (33/149) share orthologs (**Supplementary Table 5**)
Genes (99): ANOS1, ARSD, ARSF, ARSH, ARSL, ATXN3L, BEX5, CBLL2, CCNQ, CLCN4, CLIC2, CSAG1, CSAG2, CSAG3, CT45A1, CT45A2, CT45A3, CT45A5, CT45A6, CT47A1, CT47A6, CT47B1, CT83, CTAG1A, CTAG1B, CTAG2, CXorf51A, DDX53, EOLA2, F8A1, F8A2, FAAH2, FAM156A, FAM47B, FAM9A, FAM9B, FAM9C, GAGE1, GAGE13, GLUD2, GYG2, H2AB1, H2AB3, H2BW1, HSFX1, HSFX2, KRABD4, MAGEA11, MAGEA12, MAGEA9, MAGEB10, MAGEC1, MAGEC2, MAGEC3, MAGED4, MAGED4B, MTMR8, MXRA5, NLGN4X, OPN1MW, OPN1MW2, PAGE1, PAGE2, PAGE4, PAGE5, PGAM4, PNPLA4, PUDP, RAB40A, RAB40AL, RAB41, RBMXL3, RHOXF1, RHOXF2, RHOXF2B, RPA4, SCML1, SLITRK2, SPACA5B, SPANXA1, SPANXN1, SPANXN5, TCEAL2, TCEAL4, TFDP3, TMEM187, TMEM31, VCF2, VCX, VCX3B, WWC3, XAGE1A, XAGE3, XAGE5, ZNF157, ZNF630, ZNF674, ZNF75D, ZNF81

Column: NIHMS498302-supplement-2.xls-Sheet1-Unnamed_1
Caption: gene contents of the human and mouse X chromosomes. Contrary to Ohno’s Law, 18% (1**4**)
Genes (633): ABCB7, ABCD1, ACE2, ACOT9, ACSL4, ACTRT1, ADGRG2, ADGRG4, AFF2, AGTR2, AIFM1, AKAP14, AKAP17A, AKAP4, ALAS2, ALG13, AMELX, AMER1, AMMECR1, AMOT, AP1S2, APEX2, APLN, APOO, APOOL, AR, ARAF, ARHGAP36, ARHGAP4, ARHGAP6, ARHGEF6, ARHGEF9, ARL13A, ARMCX1, ARMCX2, ARMCX3, ARMCX4, ARMCX5, ARMCX6, ARR3, ARX, ASB11, ASB12, ASB9, ATG4A, ATP11C, ATP1B4, ATP2B3, ATP6AP1, ATP6AP2, ATP7A, ATRX, AVPR2, AWAT1, AWAT2, BCAP31, BCLAF3, BCOR, BCORL1, BEND2, BEX1, BEX2, BEX3, BEX4, BGN, BMP15, BMX, BRCC3, BRS3, BRWD3, BTK, C1GALT1C1, CA5B, CACNA1F, CAPN6, CASK, CCDC120, CCDC160, CCDC22, CCNB3, CD40LG, CD99L2, CDK16, CDKL5, CDX4, CENPI, CETN2, CFAP47, CFP, CHIC1, CHM, CHRDL1, CHST7, CITED1, CLCN5, CLDN2, CLTRN, CNGA2, CNKSR2, COL4A5, COL4A6, COX7B, CPXCR1, CSTF2, CT55, CTPS2, CUL4B, CXCR3, CXorf38, CXorf49, CXorf49B, CXorf58, CXorf65, CXorf66, CYBB, CYLC1, CYSLTR1, DACH2, DCAF12L1, DCAF12L2, DCAF8L2, DCX, DDX3X, DGAT2L6, DGKK, DIAPH2, DIPK2B, DKC1, DLG3, DMD, DMRTC1, DMRTC1B, DNAAF6, DNASE1L1, DOCK11, DRP2, DUSP21, DUSP9, DYNLT3, EBP, EDA, EDA2R, EFHC2, EFNB1, EGFL6, EIF1AX, EIF2S3, ELF4, ELK1, EMD, ENOX2, EOLA1, ERAS, ERCC6L, ESX1, F8, F8A3, F9, FAM120C, FAM133A, FAM156B, FAM199X, FAM3A, FAM47A, FAM47C, FAM50A, FANCB, FATE1, FGD1, FGF13, FGF16, FHL1, FLNA, FMR1, FMR1NB, FOXO4, FOXP3, FOXR2, FRMD7, FRMPD3, FRMPD4, FTHL17, FTSJ1, FUNDC1, FUNDC2, G6PD, GAB3, GABRA3, GABRE, GABRQ, GATA1, GCNA, GDI1, GDPD2, GEMIN8, GJB1, GK, GLA, GLOD5, GLRA2, GNL3L, GPC3, GPC4, GPKOW, GPM6B, GPR101, GPR119, GPR143, GPR173, GPR174, GPR34, GPR50, GPR82, GPRASP1, GPRASP2, GPRASP3, GRIA3, GRIPAP1, GRPR, GSPT2, GUCY2F, H2AB2, H2AP, H2BW2, HAUS7, HCCS, HCFC1, HDAC6, HDAC8, HDX, HEPH, HMGB3, HMGN5, HNRNPH2, HPRT1, HS6ST2, HSD17B10, HTATSF1, HTR2C, HUWE1, IDH3G, IDS, IGBP1, IGSF1, IKBKG, IL13RA1, IL13RA2, IL1RAPL1, IL1RAPL2, IL2RG, INTS6L, IQSEC2, IRAK1, IRS4, ITGB1BP2, ITIH6, ITM2A, JADE3, KCND1, KCNE5, KDM5C, KDM6A, KIAA1210, KIF4A, KLF8, KLHL13, KLHL15, KLHL34, KLHL4, L1CAM, LAGE3, LAMP2, LANCL3, LAS1L, LDOC1, LHFPL1, LONRF3, LPAR4, LRCH2, LUZP4, MAGEA1, MAGEA10, MAGEA2, MAGEA3, MAGEA4, MAGEA6, MAGEA8, MAGEB1, MAGEB16, MAGEB18, MAGEB2, MAGEB3, MAGEB4, MAGEB6, MAGED1, MAGED2, MAGEE1, MAGEE2, MAGEH1, MAGIX, MAGT1, MAMLD1, MAOA, MAOB, MAP3K15, MAP7D2, MAP7D3, MBNL3, MBTPS2, MCF2, MCTS1, MECP2, MED12, MED14, MID1, MID1IP1, MID2, MMGT1, MORC4, MORF4L2, MOSPD1, MOSPD2, MPP1, MSL3, MSN, MTCP1, MTM1, MTMR1, NAA10, NALF2, NAP1L2, NAP1L3, NDP, NDUFA1, NDUFB11, NEXMIF, NHS, NHSL2, NKAP, NKRF, NLGN3, NONO, NOX1, NR0B1, NRK, NSDHL, NUDT10, NUDT11, NUP62CL, NXF2, NXF2B, NXF3, NXT2, NYX, OCRL, OFD1, OGT, OPHN1, OPN1LW, OR13H1, OTC, OTUD5, OTUD6A, P2RY10, P2RY4, PABIR2, PABIR3, PABPC1L2A, PABPC1L2B, PABPC5, PAK3, PASD1, PBDC1, PCDH11X, PCDH19, PCSK1N, PCYT1B, PDHA1, PDK3, PDZD11, PDZD4, PFKFB1, PGK1, PGRMC1, PHEX, PHF6, PHF8, PHKA1, PHKA2, PIGA, PIM2, PIN4, PIR, PJA1, PLAC1, PLP1, PLP2, PLS3, PLXNA3, PLXNB3, PNCK, PNMA3, PNMA5, PNMA6A, POF1B, POLA1, PORCN, POU3F4, PPEF1, PPP1R3F, PPP4R3C, PQBP1, PRAF2, PRDX4, PRICKLE3, PRKX, PRPS1, PRPS2, PRR32, PRRG1, PRRG3, PSMD10, PTCHD1, PWWP3B, RAB33A, RAB39B, RAB9A, RAB9B, RADX, RAI2, RAP2C, RBBP7, RBM10, RBM3, RBM41, RBMX, RBMX2, RENBP, REPS2, RGN, RIBC1, RIPPLY1, RLIM, RNF113A, RNF128, RP2, RPGR, RPL10, RPL36A, RPL39, RPS4X, RPS6KA3, RPS6KA6, RRAGB, RS1, RTL3, RTL4, RTL5, RTL8A, RTL8B, RTL8C, RTL9, S100G, SAGE1, SASH3, SAT1, SATL1, SCML2, SEPTIN6, SERPINA7, SH2D1A, SH3BGRL, SH3KBP1, SHROOM2, SHROOM4, SLC10A3, SLC16A2, SLC25A14, SLC25A43, SLC25A5, SLC25A53, SLC35A2, SLC38A5, SLC6A14, SLC6A8, SLC7A3, SLC9A6, SLC9A7, SLITRK2, SLITRK4, SMARCA1, SMC1A, SMPX, SMS, SNX12, SOWAHD, SOX3, SPACA5, SPIN2A, SPIN2B, SPIN3, SPIN4, SRPK3, SRPX, SRPX2, SSR4, SSX1, SSX2, SSX2B, SSX3, SSX4, SSX4B, SSX5, SSX7, STAG2, STARD8, STEEP1, STK26, STS, SUPT20HL2, SUV39H1, SYAP1, SYN1, SYP, SYTL4, SYTL5, TAB3, TAF1, TAF7L, TAF9B, TASL, TBC1D25, TBC1D8B, TBL1X, TBX22, TCEAL1, TCEAL3, TCEAL5, TCEAL6, TCEAL7, TCEAL8, TCEAL9, TCEANC, TENM1, TENT5D, TEX11, TEX13A, TEX13B, TEX28, TFE3, TGIF2LX, THOC2, TIMM17B, TIMM8A, TIMP1, TKTL1, TLR7, TLR8, TMEM164, TMEM185A, TMEM255A, TMEM35A, TMEM47, TMLHE, TMSB15A, TMSB15B, TMSB4X, TNMD, TRAPPC2, TREX2, TRMT2B, TRO, TRPC5, TSC22D3, TSPAN6, TSPAN7, TSPYL2, TSR2, TXLNG, UBA1, UBE2A, UBE2NL, UBL4A, UBQLN2, UPF3B, UPRT, USP11, USP26, USP27X, USP51, USP9X, UTP14A, UXT, VBP1, VEGFD, VGLL1, VMA21, VSIG1, VSIG4, WAS, WDR13, WDR44, WDR45, WNK3, XIAP, XK, XKRX, XPNPEP2, YIPF6, YY2, ZBTB33, ZC3H12B, ZC4H2, ZCCHC12, ZCCHC13, ZCCHC18, ZDHHC15, ZDHHC9, ZFP92, ZFX, ZIC3, ZMAT1, ZMYM3, ZNF182, ZNF185, ZNF275, ZNF280C, ZNF41, ZNF449, ZNF711, ZRSR2, ZXDA, ZXDB
